Paper: PMC1564153
Gene lists read by software from the paper's tables and supplementary files (Rummagene). Names were converted to human gene symbols, whatever the organism studied; row order is not kept.

Column: 1471-2105-7-387.nxml--Gene
Caption: expressed between normal tissue and matched tumour tissue, are reported in tables 3 and **4**  47 genes down-regulated in tumoral tissue, comparing normal mucosa to matched tumor colon tissuePDCD4FASCASP7SLC30A10SLC9A2SLC4A4SLC26A3SLC26A2SGK2KIF5CKIF13BVAPAMAP2K4RPS6KA5MEF2CPPP2R3APDE9APPAP2AMUC4DSCR1SHOC2SOCS2SMAD2TSPAN7EDG2TMPRSS2CEACAM7DSC2NDRG2EPB41L3MTUS1HMGCLUGDHCA12CA2CA4CA1CA7HPGDFUCA1ACAT1ADH1CAQP8FAM107AEMP1BTG1KLF4
Genes (46): ACAT1 ADH1C AQP8 BTG1 CA1 CA12 CA2 CA4 CA7 CASP7 CEACAM7 DSC2 EMP1 EPB41L3 FAM107A FAS FUCA1 HMGCL HPGD KIF13B KIF5C KLF4 MAP2K4 MEF2C MTUS1 MUC4 NDRG2 PDCD4 PDE9A PLPP1 PPP2R3A RCAN1 RPS6KA5 SGK2 SHOC2 SLC26A2 SLC26A3 SLC30A10 SLC4A4 SLC9A2 SMAD2 SOCS2 TMPRSS2 TSPAN7 UGDH VAPA
